Paper: PMC8968680
Source: Rummagene, which extracts columns of genes from supplementary tables. Genes are given as human symbols even where the study used another organism, and not in the table's order.

Column: DataSheet1.docx-0-Common_name
Caption: Click here for additional data file
Genes (92): ABAT ABCB1 ABL1 ACHE ADORA1 ADORA2A ADORA2B ALOX12 ALOX15 ALOX5 ASF1A AURKA BACE1 BACE2 BRAF CALM1 CASP6 CDK2 CDK4 CHEK1 CHEK2 CRHR1 CXCR2 CYP11B1 CYP11B2 CYP19A1 DYRK1A EGLN1 EPHB2 EPHB4 ERBB2 ESR1 ESR2 FADS1 FGFR1 FLT1 FLT3 FLT4 GSK3A HCK HMGCR HSD17B3 HSP90AA1 HTR1A HTR2A HTT IDO1 IGF1R JAK2 JAK3 KDM1A KIT LNPEP MAPK10 MAPKAPK2 MKNK1 MTNR1A MTNR1B MTOR MYLK NOS1 NOS2 NQO2 NR3C1 PARP1 PDE10A PDE2A PDGFRA PDGFRB PI4KB PIK3CA PIK3CB PIK3CD PIK3CG PIK3R1 PIM1 PIM2 PIM3 PLK4 PRKDC PTGS2 QPCT RAF1 RET ROCK1 ROCK2 SLC29A1 SLC6A4 TBXAS1 TEK TTR TUBB1

Column: fmolb-09-862932.nxml--Overlapping_targets
Caption: targets displayed in Supplementary Tables S1–S3 were then analyzed using Venn diagrams (Figures 1B,C; **Table 1**)  A list of overlapping targets of predicted erianin targets and cancer-specific therapeutic targets obtained from Venn diagramsCCND1CHEK2EPHB2BRAFESR1PIK3CARETABL1
Genes (8): ABL1 BRAF CCND1 CHEK2 EPHB2 ESR1 PIK3CA RET
